Paper: PMC9569899
Gene lists read by software from the paper's tables and supplementary files (Rummagene). Names were converted to human gene symbols, whatever the organism studied; row order is not kept.

Column: ijms-23-11036.nxml--Official_Gene_Symbol; ijms-23-11036.nxml--Candidate_Hub_Gene
Caption: cut-off of 2.0. The regulatory network predicting the miRNA-hub gene interaction is shown in **Table 2**  Candidate hub genes with targeting transcription factors and miRNATOP2AJUNAPOETIMP1COL1A1HMMRKIF4AKIF20ATYMSLEPCENPFGINS2SREBF1HPNQO1CCNB2TTKDTLAURKA
Genes (19): APOE AURKA CCNB2 CENPF COL1A1 DTL GINS2 HMMR HP JUN KIF20A KIF4A LEP NQO1 SREBF1 TIMP1 TOP2A TTK TYMS
